Source: Rummagene, which extracts columns of genes from supplementary tables. Genes are given as human symbols even where the study used another organism, and not in the table's order.

Genes (90): ADAP1, ADPRH, ADPRS, ARF1, ARF3, ARF4, ARF5, ARF6, ARFGAP1, ARFGAP2, ARFGAP3, ARFGEF1, ARFGEF2, ARFIP1, ARFIP2, ARFRP1, ARL1, ARL10, ARL11, ARL13A, ARL13B, ARL14, ARL14EP, ARL14EPL, ARL15, ARL16, ARL17A, ARL17B, ARL2, ARL2BP, ARL3, ARL4A, ARL4C, ARL4D, ARL5A, ARL5B, ARL5C, ARL6, ARL6IP1, ARL6IP4, ARL6IP5, ARL6IP6, ARL8A, ARL8B, ARL9, ART1, ART3, ASAP1, ATL2, BST1, CD38, CHD1L, CYTH1, CYTH2, CYTH3, EEF2, GBF1, GGA1, GGA2, GGA3, GIT1, GIT2, HEPACAM2, HPF1, IQSEC1, LOC100996709, LOC107984156, MACROD2, OARD1, PARG, PARP1, PARP10, PARP11, PARP12, PARP14, PARP15, PARP16, PARP2, PARP3, PARP4, PARP6, PARP9, PLD1, PLD2, PSD, PSD4, TIPARP, TNKS, TNKS2, TRIM23
Column: 12672_2026_5353_MOESM1_ESM.xlsx-Sheet1-Gene_Symbol

Genes (26): ADPRH, ARFGAP1, ARFGEF1, ARL11, ARL13A, ARL13B, ARL14, ARL16, ARL17A, ARL4C, ARL6, ARL6IP1, ARL6IP4, ARL9, ART1, ATL2, BST1, CHD1L, GGA2, HEPACAM2, IQSEC1, MACROD2, PARP1, PARP2, PSD, TIPARP
Column: 12672_2026_5353_MOESM2_ESM.xlsx-Sheet1-id

Genes (5): ARL14, ARL6, ARL6IP1, GGA2, PARP1
Column: 12672_2026_5353_MOESM3_ESM.xlsx-Sheet1-id

Paper: PMC13545184
